Source: Rummagene, which extracts columns of genes from supplementary tables. Genes are given as human symbols even where the study used another organism, and not in the table's order.

Genes (2188): AAAS, AAK1, AATF, ABCC4, ABCF1, ABI1, ABI2, ABL2, ABLIM1, ACACA, ACAP2, ACD, ACIN1, ACLY, ACOX1, ACSL3, ACSL4, ACSS2, ACTB, ACTR8, ADAM17, ADAM9, ADAR, ADAT1, ADD1, ADD3, ADNP, AEBP2, AFAP1, AFAP1L1, AFAP1L2, AFDN, AFF1, AFF4, AFTPH, AGAP3, AGFG1, AHCTF1, AHDC1, AHNAK, AHNAK2, AIFM1, AJUBA, AKAP1, AKAP11, AKAP12, AKAP13, AKAP17A, AKAP8, AKT1S1, ALDH3B1, ALDOA, ALG3, ALKBH5, ALPG, ALS2, AMER1, AMFR, AMOT, AMOTL1, ANAPC1, ANAPC2, ANAPC4, ANK2, ANK3, ANKHD1, ANKIB1, ANKLE2, ANKRD11, ANKRD17, ANKRD2, ANKRD26, ANKRD30BL, ANKS1A, ANKZF1, ANLN, ANO6, ANXA2, AP3B1, AP3D1, APBB2, APC, API5, APIP, ARFGAP1, ARFGAP2, ARFGEF1, ARFGEF2, ARHGAP1, ARHGAP10, ARHGAP12, ARHGAP17, ARHGAP21, ARHGAP23, ARHGAP27, ARHGAP29, ARHGAP32, ARHGAP35, ARHGAP45, ARHGAP5, ARHGEF1, ARHGEF11, ARHGEF12, ARHGEF16, ARHGEF18, ARHGEF2, ARHGEF35, ARHGEF5, ARHGEF7, ARID1A, ARID3A, ARID4B, ARK2N, ARMC10, ARVCF, ASAP1, ASAP2, ASCC2, ASH2L, ASMTL, ASPM, ASXL2, ATAD1, ATAD3A, ATAD5, ATF2, ATF7, ATF7IP, ATG2B, ATG9A, ATN1, ATP11B, ATP11C, ATP13A3, ATP1A1, ATP1B3, ATP2A2, ATP2B1, ATP5F1A, ATP6V0A2, ATR, ATRIP, ATRX, ATXN1L, ATXN2, ATXN2L, ATXN7, ATXN7L1, ATXN7L2, AUTS2, BABAM1, BACC1, BAD, BAG3, BAG6, BAHD1, BAIAP2, BAIAP2L1, BAP1, BASP1, BAZ1A, BAZ1B, BAZ2A, BBX, BCAR1, BCKDHA, BCL2L12, BCL2L13, BCL3, BCL7B, BCL7C, BCL9, BCL9L, BCLAF1, BCLAF3, BCOR, BCORL1, BCR, BECN1, BET1L, BICRA, BIN1, BIRC6, BLM, BLOC1S3, BLTP1, BLTP2, BLTP3B, BLZF1, BMP2K, BNC1, BNIP3L, BOD1L1, BORCS5, BPTF, BRAF, BRAP, BRAT1, BRCA1, BRD2, BRD4, BRD7, BRD8, BRD9, BRF2, BRIP1, BRIX1, BRMS1L, BSG, BUB1B, BUD13, BYSL, C12orf43, C17orf75, C19orf47, C1QBP, C1orf116, C1orf198, C1orf226, C1orf35, C1orf52, C2CD2, C2CD2L, C2CD3, C2CD5, C6orf132, C9orf40, C9orf78, CAAP1, CACTIN, CACUL1, CAD, CAMSAP1, CAMSAP2, CAMSAP3, CANX, CAP1, CAPZA1, CAPZA2, CARHSP1, CARMIL1, CARS1, CASC3, CASK, CASP2, CAST, CAV1, CAV2, CAVIN1, CBFA2T2, CBL, CBX3, CBX4, CBX8, CC2D1A, CCAR1, CCAR2, CCDC120, CCDC137, CCDC14, CCDC167, CCDC42, CCDC6, CCDC61, CCDC73, CCDC85C, CCDC86, CCDC9, CCDC97, CCDC9B, CCNB1IP1, CCNH, CCNK, CCNL1, CCNL2, CCNY, CCNYL1, CCP110, CCT2, CCZ1, CD101, CD274, CD276, CD2AP, CD44, CD5L, CDC16, CDC23, CDC27, CDC40, CDC42BPB, CDC42EP1, CDC42EP4, CDC5L, CDC6, CDCA2, CDCA3, CDCA7L, CDK1, CDK10, CDK11B, CDK12, CDK13, CDK16, CDK5RAP2, CDK7, CDK9, CDS2, CDYL, CELSR1, CENPA, CENPB, CENPC, CENPF, CENPT, CENPU, CEP152, CEP164, CEP170, CEP170B, CEP350, CEP43, CEP55, CEP72, CEP76, CEP89, CEPT1, CERS2, CERS4, CERT1, CETN2, CFAP97, CFL1, CGN, CHAF1A, CHAF1B, CHAMP1, CHCHD3, CHD1, CHD1L, CHD3, CHD4, CHD7, CHD8, CHD9, CHERP, CHLSN, CHMP2B, CHMP7, CHP1, CHRM1, CHTF18, CIAPIN1, CIC, CIRSR, CIT, CIZ1, CLASP1, CLASRP, CLCC1, CLDN4, CLDN7, CLINT1, CLIP1, CLIP2, CLK1, CLK3, CLK4, CLMB, CLMN, CLN3, CLNS1A, CLOCK, CLSPN, CLTC, CLUH, CMIP, CMTM4, CMTR1, CNKSR1, CNNM3, CNNM4, CNOT12, CNOT2, CNOT3, COBL, COBLL1, COG1, COIL, COL17A1, COL19A1, COL24A1, COPA, COPB2, COPE, CPD, CPSF1, CPSF3, CPSF7, CRACDL, CRAMP1, CREBBP, CRY2, CRYBB1, CRYBG3, CSDE1, CSNK1E, CSPP1, CSRP1, CSTF3, CTDP1, CTDSPL, CTDSPL2, CTIF, CTNNA1, CTNNB1, CTNNBL1, CTNND1, CTR9, CTTN, CTTNBP2NL, CUL3, CUL4B, CUX1, CWC22, CWC25, CWF19L2, CXADR, CXorf38, DAB2IP, DAP, DARS2, DAXX, DBF4, DBN1, DBNL, DBP, DBR1, DCAF15, DCBLD2, DCLRE1A, DCLRE1C, DCP1A, DDB2, DDX10, DDX18, DDX20, DDX21, DDX23, DDX24, DDX39A, DDX39B, DDX41, DDX42, DDX46, DDX47, DDX50, DDX51, DDX54, DDX55, DEAF1, DEK, DENND1A, DENND2C, DENND4A, DENND4C, DENND5B, DENND6A, DENR, DET1, DFFA, DGCR8, DGKA, DHX16, DHX29, DHX57, DHX8, DHX9, DIAPH1, DIDO1, DIP2B, DIS3L2, DKC1, DLG1, DLG5, DMAP1, DNAJB6, DNAJC1, DNAJC11, DNAJC17, DNAJC19, DNAJC2, DNAJC5, DNAJC6, DNLZ, DNM1, DNM1L, DNMT1, DNMT3A, DNPH1, DNTTIP2, DOCK1, DOCK5, DOCK7, DOT1L, DPF2, DPM1, DPYSL2, DSC3, DSG2, DSN1, DSP, DST, DTD1, DTNB, DTX2, DTX3L, DYNC1H1, DYNC1LI1, DYNC1LI2, DYRK1B, E2F8, EAF1, EBAG9, EBNA1BP2, EDC3, EDC4, EED, EEF1D, EEF2, EEF2K, EEPD1, EFHD2, EFNB2, EFR3A, EGFR, EHBP1, EHBP1L1, EHMT2, EI24, EIF2A, EIF2AK3, EIF2B4, EIF2B5, EIF2S2, EIF3A, EIF3C, EIF3F, EIF3H, EIF3J, EIF4A3, EIF4B, EIF4E2, EIF4EBP1, EIF4ENIF1, EIF4G1, EIF4G2, EIF4G3, EIF5B, ELAC2, ELF1, ELF4, ELL, ELOA, EMD, EML3, EML4, EMSY, ENSA, ENTR1, EP400, EPB41, EPB41L1, EPB41L2, EPB41L5, EPC2, EPHA2, EPN1, EPN2, EPN3, EPPK1, EPRS1, EPS15, EPS15L1, EPS8, EPS8L1, EPS8L2, ERBB2, ERBB3, ERBIN, ERCC5, ERCC6, ERCC6L, ERF, ERICH1, ERRFI1, ESF1, ESS2, ESYT1, ESYT2, ETV6, EVPL, EXO1, EXOSC2, EXOSC9, EXPH5, EZH2, FAAP100, FAF2, FAM110A, FAM120A, FAM169A, FAM171A1, FAM174C, FAM193A, FAM234B, FAM76B, FAM91A1, FANCD2, FANCI, FASN, FAT1, FAT2, FBRSL1, FBXL19, FBXL20, FBXW8, FBXW9, FCHO2, FERMT1, FGD4, FGD6, FHOD1, FIP1L1, FKBP15, FLII, FLNA, FLNB, FLVCR1, FLYWCH2, FMNL1, FMNL2, FN1, FNBP1, FNBP1L, FNBP4, FNDC3A, FNDC3B, FOSL1, FOSL2, FOXK1, FOXK2, FOXR2, FRMD4A, FRMD6, FRS2, FTH1, FTSJ1, FTSJ3, FUBP3, FXR1, FXR2, FYTTD1, FZD6, FZD7, FZR1, G3BP1, GAB1, GAS2L3, GATAD2A, GATAD2B, GBF1, GCFC2, GDAP1, GFPT1, GIGYF2, GINS2, GIPC1, GIT1, GJA1, GJB3, GLI3, GLI4, GLYR1, GMIP, GMPS, GNAI3, GNG12, GNL1, GNL3L, GOLGA4, GOLGA5, GOLGB1, GON4L, GORASP2, GOT2, GPALPP1, GPATCH1, GPATCH2, GPATCH4, GPATCH8, GPBP1, GPKOW, GPN1, GPRC5A, GPRIN1, GPS1, GRK6, GSE1, GSK3B, GTF2F1, GTF2I, GTF2IRD1, GTF3C1, GTF3C2, GTF3C3, GTF3C4, GTSE1, GYS1, H1-10, H1-2, H1-4, H1-5, H2AX, H3C15, H4C1, HABP4, HACD3, HARS2, HASPIN, HAT1, HAUS5, HAUS6, HAUS7, HCFC1, HDAC1, HDAC2, HDAC7, HDGF, HDGFL2, HDLBP, HEATR5B, HECTD1, HEG1, HELLS, HELZ, HERC1, HERC2, HIPK3, HIRA, HIRIP3, HIVEP1, HJURP, HMG20A, HMGA1, HMGA2, HMGCR, HMGCS1, HMGXB4, HNF1B, HNRNPA1, HNRNPA2B1, HNRNPA3, HNRNPC, HNRNPD, HNRNPH1, HNRNPK, HNRNPL, HNRNPU, HNRNPUL1, HNRNPUL2, HOMEZ, HP1BP3, HRH1, HSF1, HSP90AA1, HSP90AB1, HSP90B1, HSPA4, HSPB1, HSPBP1, HSPD1, HSPH1, HTATSF1, HTT, HUWE1, HYPK, IARS1, IBTK, ICAM1, ICE1, ICE2, IFI16, IFT22, IGF2BP2, IGF2R, IGSF1, IL17RA, IL1RAP, IL33, IL6ST, ILF3, ILKAP, IMPDH2, INCENP, INF2, ING5, INO80B, INPP5F, INTS1, INTS10, INTS12, INTS13, INTS3, INTS5, INVS, IQGAP1, IQSEC1, IRF2BP1, IRF2BP2, IRF2BPL, IRS1, IRS2, IRX2, ISCU, ITGB4, ITPR2, ITPRID2, ITSN1, ITSN2, IWS1, JADE1, JADE3, JAG2, JMJD1C, JMY, JOSD1, JPH2, JPT1, JUN, JUNB, JUND, JUP, KANK2, KANSL1, KAT14, KAT6A, KAT6B, KAT7, KAT8, KATNA1, KCNT2, KCTD10, KCTD12, KCTD3, KDM1A, KDM1B, KDM2A, KDM2B, KDM4A, KDM5A, KDM5C, KDM6A, KGD4, KHSRP, KIAA0753, KIAA0930, KIAA1143, KIAA1217, KIAA1671, KIDINS220, KIF11, KIF15, KIF1B, KIF1C, KIF20A, KIF21A, KIF23, KIF4A, KIF5B, KIFC1, KIZ, KLC1, KLC2, KLC3, KLHDC4, KLHL22, KMT2A, KMT2B, KMT2C, KMT2D, KMT2E, KNL1, KNOP1, KPNA2, KPNA3, KRI1, KRR1, KRT18, KRTCAP2, KTN1, L3MBTL2, LAD1, LAMTOR1, LARP1, LARP4, LARP4B, LARP7, LAS1L, LASP1, LAT2, LATS1, LBR, LCOR, LCP1, LCTL, LEMD2, LEMD3, LENG8, LEO1, LIG1, LIG3, LIMA1, LIMCH1, LIMD1, LIN37, LIN52, LIN54, LMNA, LMNB1, LMNB2, LMO7, LPCAT2, LPCAT4, LPIN1, LRBA, LRCH1, LRCH3, LRCH4, LRFN1, LRFN4, LRRC47, LRRC7, LRRFIP1, LRRFIP2, LRWD1, LSM11, LSM12, LSM14A, LSR, LUC7L, LUC7L2, LUZP1, LYN, LYSMD2, LZTS2, MACF1, MACROH2A1, MAD1L1, MADD, MAGED2, MAL2, MAP1S, MAP2, MAP2K2, MAP3K11, MAP3K14, MAP3K2, MAP3K20, MAP3K7, MAP4, MAP4K4, MAP7, MAP7D1, MAP7D3, MAPK1, MAPK1IP1L, MAPK3, MAPK6, MARCKS, MARCKSL1, MARK2, MARVELD2, MASTL, MAT2B, MATCAP2, MATR3, MAVS, MAX, MBD1, MBIP, MBOAT2, MBOAT7, MCC, MCM2, MCM3, MCM3AP, MCM4, MCM6, MCM9, MCMBP, MCRIP1, MCRS1, MCTP2, MDC1, MDH1, MDN1, MEAF6, MECOM, MECP2, MED1, MED12, MED13, MED13L, MED14, MED19, MED24, MED26, MED8, MEF2D, MEPCE, MEPE, MET, METTL14, METTL16, METTL22, MEX3D, MFAP1, MFF, MFN1, MFSD6, MGA, MGRN1, MIA2, MIA3, MICAL3, MICALL1, MICALL2, MID1, MIDEAS, MIEF1, MIGA2, MINK1, MIOS, MISP, MKI67, MLLT1, MLLT10, MLLT6, MOCS2, MON1B, MON2, MORC2, MOV10, MPHOSPH10, MPHOSPH6, MPHOSPH8, MPLKIP, MPND, MPP7, MPRIP, MPZL1, MREG, MRPS16, MSANTD3, MSH6, MSL1, MSL3, MST1R, MTA1, MTA3, MTBP, MTCL1, MTCL2, MTDH, MTFR1, MTFR1L, MTMR3, MTMR4, MYBBP1A, MYBL2, MYC, MYCBP2, MYH9, MYLK, MYO18A, MYO1C, MYO9B, MYOF, MYPOP, MYSM1, N4BP1, NAA10, NAB1, NAB2, NAF1, NAP1L1, NAP1L4, NASP, NAT10, NAV1, NAV2, NBEAL2, NBN, NCAPD2, NCAPG, NCAPH, NCAPH2, NCBP1, NCBP3, NCKIPSD, NCOA2, NCOA3, NCOA5, NCOA6, NCOA7, NCOR1, NCOR2, NDC1, NDE1, NDRG1, NDRG3, NDUFV3, NECTIN1, NECTIN2, NECTIN4, NEDD4L, NELFA, NELFB, NELFE, NEURL1, NEURL4, NFATC2IP, NFIB, NFIC, NFIL3, NFRKB, NHERF1, NHS, NHSL1, NHSL3, NIBAN1, NIBAN2, NIFK, NIPBL, NKAP, NKTR, NMD3, NMNAT1, NMT2, NOB1, NOC2L, NOC3L, NOL4L, NOL6, NOL8, NOLC1, NOM1, NONO, NOP14, NOP2, NOP56, NOP58, NOPCHAP1, NOS1AP, NOSTRIN, NPAT, NPM1, NRBP1, NRXN2, NSD1, NSD2, NSD3, NSFL1C, NSL1, NSMCE3, NSMCE4A, NSRP1, NSUN2, NSUN5, NUCKS1, NUCLEOLIN, NUDC, NUF2, NUFIP2, NUMA1, NUMB, NUP107, NUP153, NUP155, NUP160, NUP188, NUP210, NUP214, NUP35, NUP50, NUP58, NUP62, NUP88, NUP93, NUP98, NUSAP1, OBI1, OBSL1, OCIAD1, OCLN, OFD1, OGA, OGFR, OPHN1, OPTN, ORC2, OSBP, OSBPL10, OSBPL11, OSBPL1A, OSBPL3, OSBPL5, OSBPL8, OSMR, OSTF1, OTUD4, OTUD5, PA2G4, PABIR1, PABIR2, PABPN1, PACC1, PACSIN3, PAGR1, PAICS, PAK1, PAK1IP1, PAK2, PAK4, PAK6, PALB2, PALLD, PAPOLG, PARD3, PARD6A, PARD6B, PARG, PARK7, PARN, PARVA, PATJ, PATL1, PAXBP1, PAXX, PBDC1, PBX2, PBXIP1, PCBP1, PCBP2, PCDH1, PCDH7, PCF11, PCGF6, PCIF1, PCM1, PCYT1A, PCYT1B, PDCD4, PDCL, PDHA1, PDHX, PDIA6, PDLIM1, PDLIM2, PDLIM4, PDLIM5, PDLIM7, PDP1, PDPK1, PDS5A, PDS5B, PDZD8, PEA15, PEAK1, PELP1, PER2, PEX1, PEX14, PEX16, PEX19, PFKFB2, PGAM1, PGK1, PGRMC1, PGRMC2, PHACTR4, PHC3, PHF10, PHF12, PHF14, PHF2, PHF20, PHF23, PHF3, PHF6, PHF8, PHIP, PHKA2, PHKB, PHLDA2, PHLDB1, PHLDB2, PHRF1, PI4K2A, PI4KB, PIAS1, PIEZO1, PIGW, PIK3C2A, PIP4P1, PIP5K1A, PJA1, PJA2, PKM, PKN1, PKN2, PKP1, PKP2, PKP4, PLB1, PLCB3, PLEC, PLEKHA5, PLEKHA7, PLEKHF1, PLEKHG3, PLEKHN1, PLK1, PLXNA1, PML, PNISR, PNKP, PNN, PNPLA2, PNPLA6, POC1B, POGZ, POLA2, POLD3, POLR1A, POLR1F, POLR1G, POLR2A, POLR3C, POLR3E, POM121, POM121C, POP1, POU2F1, PPAN, PPFIA1, PPFIA4, PPFIBP1, PPHLN1, PPIG, PPIL4, PPIP5K1, PPL, PPM1G, PPM1J, PPME1, PPP1CA, PPP1CB, PPP1CC, PPP1R10, PPP1R12A, PPP1R13L, PPP1R14B, PPP1R18, PPP1R2B, PPP1R3D, PPP1R7, PPP2R3A, PPP2R5A, PPP4R2, PPP6R3, PRCC, PRDM2, PRKAA1, PRKAB1, PRKACB, PRKAR1A, PRKAR2A, PRKCB, PRKCD, PRKCE, PRKCH, PRKD2, PRKD3, PRKDC, PRKRA, PROM2, PROSER2, PRP4K, PRPF3, PRPF31, PRPF38A, PRPF38B, PRPF4, PRPF40A, PRPF40B, PRPSAP2, PRR11, PRR12, PRR14L, PRRC1, PRRC2A, PRRC2B, PRRC2C, PSEN1, PSIP1, PSMA5, PSMC3, PSMD1, PSMD2, PSME3, PSPC1, PTBP3, PTDSS2, PTOV1, PTPN1, PTPN12, PTPN14, PTPN2, PTPN21, PTPN3, PTPRA, PTTG2, PUM2, PUS1, PUSL1, PWP1, PWP2, PWWP2A, PWWP2B, PXN, PYGO2, QSER1, RAB11A, RAB11FIP1, RAB11FIP5, RAB3GAP2, RAB8A, RABEP1, RABGAP1, RABGAP1L, RABGGTB, RABL6, RACGAP1, RAD18, RAD23A, RAD23B, RAD50, RAD54L2, RAF1, RAI1, RAI14, RALBP1, RALGAPB, RALY, RAMAC, RANBP10, RANBP2, RANBP3, RANGAP1, RAPGEF1, RAPGEF6, RASAL2, RAVER1, RB1, RB1CC1, RBBP5, RBBP6, RBBP8, RBBP8NL, RBM10, RBM12B, RBM14, RBM15, RBM15B, RBM17, RBM23, RBM25, RBM26, RBM27, RBM33, RBM34, RBM39, RBM4, RBM47, RBM5, RBM6, RBM7, RBM8A, RBMS2, RBMX, RBMX2, RBMXL1, RCC1, RCOR1, RECQL5, REEP3, REEP4, REPS1, RER1, RERE, REST, RETREG2, RETREG3, REXO1, REXO4, RFC1, RFFL, RFX1, RFX7, RGPD5, RHBDF2, RHOG, RIC1, RICTOR, RIF1, RIGI, RIN1, RING1, RIOK1, RIOK2, RIPOR1, RLF, RLIM, RMDN3, RMI1, RNASEH1, RNF11, RNF113A, RNF123, RNF169, RNF20, RNF213, RNF214, RNPC3, RNPEP, RNPS1, RPA1, RPAIN, RPGR, RPL12, RPL15, RPL18A, RPL19, RPL23A, RPL29, RPL3, RPL30, RPL31, RPL4, RPLP2, RPP30, RPP38, RPRD1B, RPRD2, RPS10, RPS2, RPS20, RPS27, RPS3, RPS6KA1, RPS6KA3, RPS6KB2, RPS6KC1, RPS8, RPSA, RPTOR, RPUSD1, RPUSD2, RRAGC, RRAS, RRAS2, RRBP1, RREB1, RRM2, RRP1, RRP12, RRP15, RRP1B, RRP8, RRP9, RSBN1, RSBN1L, RSF1, RSL1D1, RSRC2, RTF1, RTKN, RTN3, RTN4, RUBCN, RUNDC1, RUNX1, S100A16, SAAL1, SAC3D1, SACK1B, SACK1F, SACK1G, SACK1H, SACS, SAFB, SAFB2, SAMD1, SAMHD1, SAP130, SAP30BP, SAR1A, SART1, SART3, SASH1, SATB2, SBNO1, SCAF1, SCAF11, SCAF4, SCAF8, SCAMP3, SCEL, SCFD1, SCG3, SCHIP1, SCRIB, SDAD1, SDC1, SDE2, SEC16A, SEC22B, SEC23IP, SEC24B, SEC31A, SEC61B, SEC62, SELENON, SEMA4B, SEMA4C, SENP1, SENP3, SENP7, SEPTIN11, SEPTIN7, SEPTIN9, SERBP1, SERINC1, SET, SETBP1, SETD1A, SETD1B, SETD2, SETD5, SETDB1, SETX, SF1, SF3B1, SF3B2, SF3B3, SFMBT1, SFN, SFSWAP, SGK3, SGPP1, SGTA, SH2D3A, SH2D4A, SH3BP1, SH3BP4, SH3BP5L, SH3KBP1, SH3PXD2A, SHMT2, SHROOM1, SHROOM3, SIK3, SIN3A, SIPA1, SIPA1L1, SIPA1L3, SIRT1, SIRT6, SKA3, SKI, SKIC2, SKP1, SKP2, SLAIN2, SLBP, SLC12A4, SLC12A6, SLC12A9, SLC16A1, SLC17A7, SLC19A1, SLC1A5, SLC20A1, SLC20A2, SLC23A2, SLC25A46, SLC26A6, SLC29A1, SLC31A2, SLC35B2, SLC35C1, SLC35H1, SLC38A1, SLC39A10, SLC39A7, SLC3A2, SLC41A3, SLC4A1AP, SLC4A7, SLC6A6, SLC7A11, SLC7A5, SLC7A6OS, SLC9A1, SLC9A7, SLCO4A1, SLF2, SLFN12L, SLIRP, SLK, SLMAP, SLTM, SLU7, SLX4, SMAD2, SMAD3, SMARCA1, SMARCA2, SMARCA4, SMARCA5, SMARCAD1, SMARCC1, SMARCC2, SMARCD2, SMC3, SMC4, SMCHD1, SMN1, SMPD4, SNAP23, SNAPC4, SNAPIN, SND1, SNIP1, SNRNP200, SNRNP70, SNRPD2, SNTB2, SNW1, SNX1, SNX14, SNX2, SON, SORBS1, SORBS2, SORBS3, SORT1, SOWAHC, SOX13, SOX15, SP100, SP110, SP3, SP6, SPAG9, SPATS2L, SPDL1, SPECC1, SPECC1L, SPEN, SPHK2, SPICE1, SPINDOC, SPINK5, SPIRE1, SPRED2, SPTAN1, SPTBN1, SQSTM1, SRC, SRCAP, SREK1IP1, SRFBP1, SRGAP1, SRP72, SRPK1, SRPK2, SRPRB, SRRM1, SRRM2, SRRT, SRSF1, SRSF10, SRSF11, SRSF2, SRSF3, SRSF4, SRSF5, SRSF6, SRSF7, SRSF8, SRSF9, SSB, SSH1, SSH3, SSRP1, ST13, STAM, STARD3NL, STAT1, STAT3, STAU2, STIM1, STIP1, STK10, STK11IP, STK3, STMN1, STOML2, STRIP1, STRN3, STT3B, STX10, STX12, STX18, STX4, STX7, STXBP5, SUB1, SUCO, SUDS3, SUFU, SUGP1, SUMO1, SUN1, SUPT5H, SUPT6H, SURF6, SUV39H1, SUV39H2, SUZ12, SVIL, SYAP1, SYMPK, SYNE2, SYNJ1, SYNRG, SYVN1, SZRD1, TACC1, TACC2, TAF11, TAF12, TAF15, TAF1C, TAF1D, TAF3, TAF4, TAF6, TAF7, TAF9, TANC2, TAOK1, TASOR, TASOR2, TAX1BP1, TBC1D10A, TBC1D10B, TBC1D15, TBC1D2, TBC1D22A, TBC1D24, TBC1D25, TBC1D4, TBC1D9B, TCEA1, TCF20, TCOF1, TCP11L1, TELO2, TERF1, TERF2, TERF2IP, TET2, TEX2, TEX264, TFAP2C, TFAP4, TFDP1, TFDP2, TFIP11, TFPT, TGFBR2, TGIF1, TGIF2, TGS1, THOC1, THOC2, THOC5, THRAP3, THUMPD1, TIAM1, TICAM2, TICRR, TIMELESS, TIMM8A, TINF2, TJAP1, TJP1, TJP2, TK1, TKT, TLCD2, TLN2, TMBIM1, TMC4, TMCC1, TMCC3, TMEM115, TMEM123, TMEM164, TMEM185B, TMEM201, TMEM209, TMEM214, TMEM230, TMEM40, TMEM51, TMEM87A, TMEM87B, TMEM94, TMF1, TMOD3, TMPO, TMX1, TNFAIP1, TNK1, TNK2, TNRC18, TNRC6A, TNS3, TOE1, TOMM20, TOMM22, TOMM70, TOP1, TOP2A, TOP2B, TOPORS, TOR1AIP1, TOR1AIP2, TOX4, TP53, TP53BP1, TP53BP2, TP63, TPD52, TPD52L2, TPI1, TPR, TPRN, TPX2, TRA2A, TRA2B, TRAF2, TRAFD1, TRAPPC14, TRAPPC9, TRERF1, TRIM11, TRIM16, TRIM24, TRIM25, TRIM28, TRIM33, TRIM37, TRIM56, TRIP10, TRIP11, TRIP12, TRIT1, TRMT1, TRMT10A, TRPM7, TRRAP, TSC2, TSEN2, TSLIG2, TSSC4, TTC14, TTC33, TTC7B, TTF1, TTYH3, TUBA1B, TUBB, TUSC1, TUT1, TVP23B, TWF1, TXLNA, TXNRD3, U2AF2, U2SURP, UBA1, UBAC1, UBAP1, UBAP2L, UBE2E3, UBE2J1, UBE2O, UBE4B, UBN1, UBN2, UBR1, UBR4, UBR5, UBTF, UFD1, UHRF1, UHRF2, UIMC1, ULK1, UNC45A, UNG, UQCRH, URI1, USF1, USP1, USP10, USP14, USP15, USP16, USP20, USP24, USP28, USP32, USP36, USP39, USP42, USP47, USP8, USPL1, UTP14A, UTP18, UTP20, UTP3, UTRN, VAMP4, VAPA, VAPB, VCL, VCPIP1, VDAC1, VDAC2, VDAC3, VIRMA, VPS26B, VPS50, VPS51, VWA7, WAC, WAPL, WARS1, WASF1, WASF2, WASHC5, WBP11, WDCP, WDHD1, WDR11, WDR33, WDR4, WDR43, WDR44, WDR62, WDR77, WIPI2, WIZ, WNK1, WRAP53, WRN, WRNIP1, WTAP, WWC1, WWP2, XAB2, XPC, XPO4, XPO5, XRCC1, XRCC4, XRCC6, XRN1, XRN2, YAF2, YAP1, YBX1, YEATS2, YIPF6, YJU2B, YRDC, YTHDC1, YTHDC2, YWHAE, YWHAZ, ZBED4, ZBTB21, ZBTB38, ZBTB6, ZBTB7A, ZC3H11A, ZC3H13, ZC3H14, ZC3H15, ZC3H18, ZC3H4, ZC3H7A, ZC3H8, ZC3HAV1, ZC3HC1, ZCCHC7, ZCCHC8, ZDHHC5, ZFC3H1, ZFHX3, ZFP36L1, ZFP36L2, ZFP62, ZFP91, ZFR, ZFYVE19, ZHX1, ZHX3, ZKSCAN1, ZKSCAN8, ZMYM2, ZMYM3, ZMYM4, ZMYND8, ZNF106, ZNF136, ZNF185, ZNF280C, ZNF316, ZNF318, ZNF446, ZNF462, ZNF469, ZNF513, ZNF516, ZNF532, ZNF574, ZNF579, ZNF592, ZNF609, ZNF638, ZNF639, ZNF655, ZNF687, ZNF692, ZNF768, ZNF777, ZNF782, ZNF800, ZNF830, ZNHIT2, ZNHIT3, ZNRF2, ZRANB2, ZRSR2, ZSCAN29, ZSCAN5B, ZYX, ZZEF1, ZZZ3
Column: aging-11-102402-s004.csv--Unnamed_4
Caption: replicates (Figure 2A). This approach quantified 5031 proteins (Supplementary Table 1) and 5809 phosphosites (**Supplementary Table 2**)

Paper: PMC6874460
